Paper: PMC8803462
Gene lists read by software from the paper's tables and supplementary files (Rummagene). Names were converted to human gene symbols, whatever the organism studied; row order is not kept.

Column: MI2022-6141967.nxml--Gene_human
Caption: expressions were normalized with GAPDH. The primers sequences (sangon, Shanghai, China) are listed in **Table 1**  qPCR genes and primer sequencesIL6TNF-αMCP-1IL8COX2PEG2TLR2TLR4BMP2COL ІOPNOSXDSPPDMP1GAPDH
Genes (11): TLR2, CCL2, BMP2, MT-CO2, SPP1, IL6, DSPP, TLR4, DMP1, GAPDH, CXCL8
